Gene lists read by software from the paper's tables and supplementary files (Rummagene). Names were converted to human gene symbols, whatever the organism studied; row order is not kept.

Genes (9): MMP9 MAP2K1 MAPK8 MAPK10 MAPK9 MMP2 LRP1 MAP2K2 GAPDH
Column: 13024_2016_112_MOESM1_ESM.docx-0-Gene_Name

Genes (8): MAPK10 LRP1 GAPDH MAPK1 MAPK3 MAPK9 MAP2K1 MAPK8
Column: 13024_2016_112_MOESM1_ESM.docx-1-Gene_Name

Paper: PMC4912779
